Paper: PMC7915505
Source: Rummagene, which extracts columns of genes from supplementary tables. Genes are given as human symbols even where the study used another organism, and not in the table's order.

Column: ijms-22-01651.nxml--Gene
Caption: normalized to those of glyceraldehyde 3-phosphate dehydrogenase (GAPDH). The primer sequences are listed in **Table 1**  The primer sequences used for real-time PCR analysis in this studyKIM-1NGALCTGFTGFβFN1COL ICOL IVTIMP-1MCP-1IL-6TNFαMIP2NOS2IL-10NQO1MnSOD2GPX1UCP2GAPDH
Genes (13): CCL2, CCN2, FN1, GAPDH, GPX1, HAVCR1, IL10, IL6, LCN2, NOS2, NQO1, TIMP1, UCP2
